Paper: PMC2949900 (part 2 of 3)
Source: Rummagene, which extracts columns of genes from supplementary tables. Genes are given as human symbols even where the study used another organism, and not in the table's order.

Column: 1471-2105-11-483-S1.XLSX-IV1-Unnamed_21
Genes (767): FUT8, CMTM7, CCT2, NUSAP1, TLE2, PSRC1, ACAA2, QPCT, ISG15, SF3B3, NUP37, RMDN2, CPEB3, NSUN5, CDKN3, RPS6KC1, XPO1, FXYD5, FEN1, MX2, ACAT1, THOC5, MCCC1, BACC1, NFKBIE, CUL2, CD47, CHEK1, OLFML2B, EXOC3L2, CCDC137, ATP11A, GGTLC1, ECHDC2, SEMA6D, UBE2Z, ASPHD1, BIRC5, PTH1R, TOR3A, TRMT5, TMEM267, PRDM12, MICALL2, KIF20B, DERL1, LAMC1, TRIP13, RILPL1, RNF169, POT1, ASPM, SMDT1, NEMP1, GINS3, SLC39A5, AP1G2, DPCD, PM20D1, PHF19, PELI2, CCT5, P3H1, ZC3H14, TMT1A, MSH2, MCM7, ABCC1, NUDT1, SNRPB, ORC6, SLC16A5, NEXMIF, RAD54B, MCM2, GTF2E1, PCDHB10, SHISA5, OIP5, BUD13, MT4, RPL39L, BRIX1, ZNF7, OOSP2, MCM6, SNAPC1, FAM171A1, FIRRM, MACROH2A1, INPP4B, MRM2, WRAP73, ZMYND8, UBE2V2, LPCAT1, RFC3, PIGC, MAL, SH3PXD2B, IRF3, MKI67, DDX39A, PHC3, PMM1, MPZL1, PSMD4, OXER1, UBE2I, MCM3, UBL3, CNIH4, LRRC28, MCOLN3, PRKDC, PEDS1, DNAJC19, PAQR4, CRYL1, RFC4, SLC16A3, GINS2, AURKA, AKIP1, SLFN5, THBS2, COBLL1, CDC45, DOCK11, TCN2, ACOT6, MEA1, CYB5A, SLFN13, PTHLH, DELE1, DRAP1, MRE11, DMTN, NUP93, CA4, KIF18A, WDR54, ZDHHC2, ANPEP, MMP9, SLC4A7, SLC35E4, PSMB4, RNMT, CA2, ABCC6, MTHFD1L, CDC7, BTNL3, ZBTB41, SLC25A34, GADD45GIP1, MTF2, SNRPD1, SLC5A10, GPATCH1, IDNK, RNASEH2A, ANKRD29, MCEE, BKGD, NUP85, ANK3, BMP6, HPS3, NAV1, ZNHIT3, NT5DC2, RBM28, CALU, DAPP1, STX10, ZNF200, CKS2, EZH2, POLR2G, BORA, RRM2, UBR5, SARNP, MT1X, RIT1, MSRA, DUSP12, TFPT, UNC13B, SPIDR, EIF3B, EFNA4, LARGE1, HEATR1, SLC15A4, PRKCQ, SERPINE2, TMEM184B, INTS8, FKBP10, NFE2L3, TGFBI, IFNLR1, MICB, UTP18, NAE1, PRPF3, UTP6, RTN2, ACACB, ADPRS, CDK7, DCLRE1C, TMEFF1, SGTB, RHBDF2, RHBDF1, TUBB, RETREG3, LMTK1, MED28, NSMCE2, CYB5D2, NDRG2, GBA3, DEAF1, DNM1L, ZFP90, CXCR4, ZNF766, PMAIP1, RASA1, CCNA2, PCDHB2, TBC1D31, LYN, UBE2C, HPS4, ZMYND12, ASPH, CYRIB, TMEM200B, ZNF107, AFAP1, NPC1, ADTRP, FSCN1, AQP2, TRIM59, RBM34, UTP25, STX6, SGK1, RAB17, KIF4A, RPAP3, LMNB2, TTC19, CDC20, GRAMD1A, TLCD3A, TCF3, MOCS1, SSBP1, NUP205, TMSB10, DEF8, INHBB, HINT2, SACM1L, LMBRD1, NCAPG2, ERBB4, C1orf115, IRAK2, GABPB2, DUSP4, FAM184A, RACGAP1, TTK, BMP5, PFKP, UBE2D1, PHTF2, PBX4, ERO1A, RUNDC3B, CLYBL, MMP12, NUDCD1, KIF2A, HELLS, ALDOA, VCAN, RBBP7, PPP1R36, WDR70, AGXT2, MAD1L1, BUB1, LDLRAP1, CASK, ZNF217, DARS1, YEATS2, PLPBP, STIL, CDIN1, MRGBP, PLOD3, GLOD5, NPM1, NME1, CEP55, SMC6, C5orf34, TACC3, TNFAIP6, RNF10, IQGAP2, CWC27, GPI, RRM1, PARP8, CENPM, MTERF3, ARL4C, CSNK1D, PSMC2, METTL21A, ZNF267, COL1A2, MAP4K4, MR1, SPC25, SAE1, CTHRC1, FAM8A1, SRPK2, AMZ2, BARD1, PRRC2C, SLC35B2, JRKL, NTAQ1, PGM2L1, CENPE, HDDC2, PLIN3, MORC2, SELENOP, FOXM1, SLC4A4, MRO, TCERG1, THUMPD2, HSPB3, MYOZ1, RIPK2, HMMR, PLA2G4F, ADAT3, MORC4, KIF12, COPA, NCAPD2, NONO, AEBP2, GEMIN6, PPP6R2, KCNJ1, IGF2BP3, DNASE1L3, TRMT112, GTPBP4, TUBA1C, CBFB, FIP1L1, BCL2L2, SEPTIN9, XRCC4, TESC, FAAH2, GIPC2, KPNB1, TUBA1B, TMEM192, CCT6A, VRK1, CBX3, TPD52L2, VPS13D, TRAF5, CPSF3, LEAP2, SPATS2, PALB2, PTGFRN, MND1, ZBTB35, PDCD2L, ACD, BLTP1, SETDB1, NUDT16, LIG1, PSMD10, CTSK, ACAA1, VAMP2, FAP, PPP1R18, CDK4, OAS3, MMP11, CDC25B, ATAD2, EED, BCAP31, TPR, BANF1, HDHD2, TWIST1, UCK2, ZNF512, RALY, NUP107, SCNN1B, TCEAL2, INTS13, DSN1, CYP4V2, F11, ZNF207, PRPF31, TP53BP1, BAZ1B, PANX1, KL, YWHAZ, P3H4, VRK2, ANKZF1, DCK, LOXL2, MCM10, DTL, MELK, COBL, CCDC17, MASTL, PCLAF, SULF1, ZWINT, VANGL1, NTRK2, GYS1, DLGAP5, PRIM2, TTF2, COPS8, GBP5, GNL2, MAP1S, CENPQ, EFCAB11, WDTC1, NUP62, MAD2L1, CDC42EP2, CES3, AOX1, ACTL6A, NELFE, PDE8B, GAPDH, GINS1, MT1G, SLC2A1, ZNF84, MPC1, HAUS3, PTTG1, RAP2B, COL1A1, ETFBKMT, NEK2, IVD, DNMT1, OTUD6B, NPHS2, SQSTM1, KIF20A, HS2ST1, CCNB1, USP42, PPIH, UNG, SLC39A1, PWP1, VSIG1, MT1M, UBASH3B, ZNF792, TMEM125, FIGNL1, BDP1, UBE2Q2, DDX27, PSMA7, YIF1B, SHPK, DNTTIP1, KNTC1, PLA2G7, CERS5, UTP14A, MED17, KIF14, PKM, RPGRIP1L, CCDC25, CCDC178, DTYMK, ESPN, NCAPG, STAT1, COL4A6, LRRC19, PAFAH1B3, RBMX2, ABCA5, UMOD, MT1F, ECT2, AP2S1, NUDT9, PFDN4, CENPF, LRRC2, PARPBP, DONSON, GRAMD1C, TTLL4, LIN9, PRC1, MYL6B, EPM2A, SLC25A4, GPT, SLC75A1, ADGRV1, RDH12, IL33R, TAF1A, MT2A, ASCC3, TIPIN, MPHOSPH10, RPS19, SHCBP1, KIF11, PACRG, EPHX2, OSER1, SLC6A16, MAGI1, TOPBP1, SLC23A1, NMRK1, COL11A1, VPS35, PPHLN1, DDX41, PABPC3, DNAAF5, TCTA, IFI6, CBLB, APEX1, SPON2, POLG2, SNX8, GPSM2, ENO2, TLN2, SMYD3, RXRA, CDCA4, FXR1, SLC66A2, CKAP2, ZKSCAN5, LSM2, STMN1, KPNA2, CEMIP, SMG8, IKBIP, SPMIP6, CENPW, KNG1, SPDL1, NAT10, EIF3H, DDHD1, TPX2, RFC5, ATF7IP, QTGAL, SLC25A20, SLC23A3, ACTR5, MTPN, SDCCAG8, HMGXB4, C2CD2L, NCBP2, S100A11, SERPINH1, ACADS, HMGB2, AURKB, PXDN, CFAP97, PCNA, SYNE2, VEPH1, RAD51AP1, NUDT7, TBC1D13, COL5A1, SNAP47, CKAP5, SH3GL2, NBN, STK39, ATPAF1, PRKAR2B, TMEM185B, NPY1R, SNRPD2, DBF4, PURB, CBR3, YWHAG, LDHD, DTD1, H2AZ1, TYMS, CDK2AP1, NUP155, KIF2C, KLHL7, RNF44, GLYCTK, LIMS1, PID1, COL4A3, TMED6, RAD21, CASP3, DLG5, FUS, ECHDC3, PGF, ANKS4B, ZSWIM7, MCUB, NPY5R, SMIM29, CCNB2, LSM8, MSANTD3, SFR1, PPP1R35, MPV17, COL5A2, ARFGAP1, UBLCP1, NOL3, TSPAN7, CSE1L, ABAT, SMIM19, ZNF12, ZNF551, CMTM3, PLA2G12B, HSDL2, PINK1, ZFYVE28, DAXX, ANKLE2, SMPD1, ADCY9, FBXO9, SMARCAL1, MAOA, GPX7, MTARC2, SOCS2, KDM3A, SMC4, CKLF, TIMP1, RFXANK, LSM7, TRHDE, SFXN5, MYOM2, PRKCZ, TOP2A, TSPYL1, CENPA, FANCI, STX16, SELENBP1, UGT3A1, BUB1B, NMU, CASZ1, FAM50A, P4HA1, RALYL, NR3C2, KAT2B, CHP2, GTF3C3, KDM5B, SORBS3, CPNE1, NUP42, AMT, HSDL1, U2SURP, E2F3, SNRPA, UBE2T, PBK, NARF, ARPC1B, SETD3, KLKB1, UBA6, BUB3, RAB22A, NAP1L4, MCM5, RCAN1, C8orf33, GPD1, NDC80, PAK1IP1, CCNE2, POLR3C, CENPU, KLK1, PLP2, ACLY, ZPR1, SCNM1, PCED1B, CCT3

Column: 1471-2105-11-483-S1.XLSX-SAM1-Unnamed_1
Genes (712): BUB3, HAUS7, KIAA0513, CSRP2, GTPBP4, CCT3, REG1B, STXBP1, FIRRM, PRPF19, TRIM29, MSX2, PSMG1, PTTG1, PWP1, TCF7, PIEZO1, CCNA2, NOP56, COL4A1, KRT23, ACD, EIF3B, STIP1, ACTR5, ACVR1, UGDH, SRPX2, PYCR1, RANBP1, TPX2, SLC5A1, SMYD3, ABCA8, PMAIP1, LRP8, ACAT1, KHSRP, PITPNC1, TRIM28, PLS3, CDH11, ACACA, TRAK2, SIGMAR1, AQP8, ZNF267, POLD1, GATD3, AMPD1, COL18A1, RRP1B, CDH3, EREG, PLEKHB1, CFAP298, PHGDH, RRM2, EPHX2, FCGBP, EXOSC2, HMOX1, CCT2, VRK1, FUCA1, APOLD1, ACADS, CHI3L1, HSPH1, ENDOD1, SPP1, JADE3, PDGFRB, FADS1, CCN1, PFDN2, CHP2, MMP1, SNX10, CFB, NCAPD2, ILF3, NUSAP1, DDIT4, UBD, MET, SGK1, RUVBL1, NT5DC2, SERPINA3, GALK1, ALCAM, PINK1, ENTPD5, ANOS1, CLCA1, LPCAT1, CTNNAL1, KIFC1, HSD17B2, PLCL2, KIF2C, ETHE1, SPAG4, NUP205, VEGFA, THBS2, NUFIP1, FSCN1, BUD23, EGFL6, IFITM1, CLDN8, RIOX1, CXCL5, HMGCS2, PTPN13, SOX4, CES2, SECTM1, IL1R2, ADH1C, ESM1, MCM2, PFKFB3, SHCBP1, SMPDL3A, ERCC6L, CXCL8, ASAP3, NR2F1, PPP2R3A, PTP4A3, DKC1, DIMT1, TPST2, TEX30, PODXL, KCTD14, ZC3H12A, COL6A3, SOX9, LGALS2, SULT2B1, EXOSC7, FARSA, TIPIN, POLB, CHST2, RBKS, GUCA2B, ADH1A, PAQR4, FXYD3, PTDSS1, CRAT, TMEM185B, AKR1B10, VCAN, FANCG, JUN, GABRA2, UGP2, DEFA6, CDH5, POLA1, PKP4, CDHR2, CTPS1, SQLE, MMP10, HSD11B2, CCL20, VKORC1, DNAJC2, SLC7A1, PPRC1, CD81, COL1A2, BHLHE40, PANK3, TESC, PITX1, F12, NAP1L1, TST, UGT2B17, WNT5A, SLC3A2, P2RY1, PSME4, EPB41L3, TXNIP, CEP55, DNMT1, GLRX3, ABHD5, HJURP, IARS1, NR5A2, IMPDH1, NQO2, CCN2, KHDRBS3, FJX1, BUB1, SLC9A2, LAGE3, NUDT1, EPHB3, PLCD1, SNRPD2, TRHDE, RAD54B, LAS1L, CDCA4, SLC7A6, NCAPH, GREM1, MOGAT2, GTF2IRD1, CDH13, RGS16, IFITM2, WARS1, LGR5, MPG, HOXD1, INPP5D, KIF21B, TRRAP, AURKA, NOS3, TGDS, OSBPL3, PDE6A, RRP8, CDC45, SERPINB5, NXT1, BYSL, DUSP4, NOLC1, DSCC1, ZNF200, MCM7, SLC52A2, HADH, SULT1A2, SOCS1, ATP6V1F, ARID3A, TMT1A, MIF, PRPS1, LIG1, AKR1C2, SLC4A2, TNFRSF6B, SLC16A4, NUP93, ZNF593, MT1M, TRIP13, WDR3, DONSON, LONP1, ANKRD40CL, NOL8, TDO2, FAM216A, EEF1E1, LMNB2, ODC1, HMGCL, SNAPC1, CA9, SMARCC1, SLC7A11, SLC25A32, CSTF1, LCN2, USPL1, BUB1B, KIF18A, PDCD11, ACLY, AMPD2, PARVB, BEST2, KRT20, POLR1C, RNASEH2A, CYB5R2, CCT6A, ALDH3A2, SGK2, ALDH4A1, TSPAN7, E2F5, PGF, INTS5, CA12, CCNJL, NOC3L, TOMM34, BIRC5, VARS1, CEACAM1, CBFB, ASNS, MMP7, C1orf115, RPN2, GDF15, TESK2, MID1IP1, CBX3, NR3C2, NPRL3, ADGRL4, MRPL17, PI3, PRMT1, BRIX1, MALL, ALDOB, ADRM1, SLC17A4, AZGP1, APLNR, ANXA3, IGFBP7, PELO, PAICS, PPARGC1A, PRKDC, TMEM109, GNL3, MELK, PLOD1, SULF1, S100P, MSH6, SHMT2, SRM, NPM1, CXCL3, LBH, VIPR1, UMPS, CNNM4, SNRPF, UBE2I, MT1X, AAR2, MT1F, DLGAP4, RIPK2, PLAC8, MS4A12, MAOA, R3HDM1, PLK1, TOP2A, CGREF1, ADH6, BGN, OBI1, PPBP, IPO5, PLAAT2, OLFM4, CLIC5, H2AX, IFI6, BBLN, FGFR2, UBE2C, IER3, NAT2, PCOLCE, CHGA, NAT10, DDAH2, EDN3, NUP98, WDR77, MEP1B, RNF113A, EPRS1, CCL8, SSB, SND1, IFRD2, GAL, OASL, TKT, GCG, GTF3A, BMP5, WDR74, UGT2A3, PRDX4, CST1, LRIF1, GAREM1, NCAPD3, CHAF1A, SF3B3, WDR12, TGIF1, PHLPP2, METTL1, SLC5A6, EIF4EBP1, PAPSS1, BRINP3, SLC7A5, CDC25B, DUOX2, GPD1L, PLAU, TRAF5, MKI67, TLR3, SERPINH1, DDX39A, VSNL1, TARBP2, PLPP1, EGR1, YARS1, LOXL2, GLA, IQCB1, UBAP2, ADA, WSCD1, EDNRA, KLF4, CA1, DHCR7, PAFAH1B3, COL9A3, NOP14, DPEP1, ITM2C, MFAP2, GDPD3, RUBCNL, CSE1L, LRRN2, NUP107, APEX2, KDM1A, DNAJA1, CKS2, RGL2, SH3BP4, IL1B, CKAP2, RDH5, MDC1, LY6E, DNM1, NOC4L, PYY, ALG3, KDR, NKRF, MORC4, CCDC86, AURKB, HSPBP1, PSMB2, THY1, OSBPL1A, STBD1, COL5A2, MCM4, ETS2, SFXN3, KLHDC4, TULP3, RRP9, NXPE4, P2RX4, KLF9, PPM1A, SULT1B1, CCT4, ABCC1, PTPRG, BARD1, SMARCA4, TSPAN1, ABCG2, EPB41L2, HPRT1, TIMP1, CDC20, INTS13, TTC27, TRIM27, ME1, NFE2L3, C2, MYBL2, STC1, RAB29, RAE1, AGTPBP1, XPOT, MT1G, DDX56, DDX27, FTSJ1, MMP3, NCAPG, CHN1, SLC6A14, COL5A1, MACIR, CDK5RAP1, TUBG1, SERPINE2, GUCA2A, MMP12, SF3A2, F2R, AMOTL2, KIF4A, SCUBE2, PCK1, MYC, VPS72, PPT1, RFWD3, CXCL2, CCNO, RGCC, OSER1, ATIC, REG1A, DEFA5, NTHL1, PSMB9, C19orf53, MTDH, FOS, ENC1, MCM3, HPGD, NME1, UGT1A8, MTHFD2, CNGA1, DRAM1, PDE9A, PPM1G, IL33, TPD52L1, GRINA, TUBA4A, CA2, FZD2, KIF23, GPN3, LIPG, CENPF, CEBPB, UTP18, SLC16A5, MAGED2, TSR1, HSPB3, PTBP1, GINS1, PRDX6, PABPC3, PAPSS2, COA1, ZNRD2, CAD, CEACAM7, AKAP9, TLCD3A, UTP14A, STMN1, ARHGAP44, TRAP1, SPARC, DCPS, TCF3, CPNE1, B3GALT4, CTSK, ADAMDEC1, HOMER1, INHBA, CXCL1, GZMB, SPON2, EPHA2, LYN, NDRG2, TMEM63A, TEAD4, MMP9, PTPRR, EXOSC4, FEN1, MRGBP, RPP40, ROBO1, CCND1, RCBTB1, TTI1, CCNE1, BCL2A1, PLOD3, SLC22A5, MXI1, PPAT, UTP25, PTK7, PNO1, TACC3, FABP1, ANGPT2, AARS1, GPX7, FOXM1, SLC12A8, TUBAL3, GFUS, DGKZ, AKAP7, KCNN4, DUSP14, NUP62, CD177, CENPA, MYO1A, NCAPG2, RACGAP1, ADGRG1, CHPF, PREB, RNF43, FZD6, CHD4, DKK3, KIF20A, SCAPER, TGIF2, ADGRF5, JAG2, YTHDF1, HAPLN1, SLC1A4, POLR2D, CTSH, TMEM184B, CFD, SLC2A1, GSTP1, INSIG1, CH25H, OLFML2B, HTRA1, LY6G6D, CBX5, SLC29A1, CDC6, S100A11, TTK, WDR43, MMP11, SLC26A3, CDKN1A, SLCO4A1, IER2, KIF14, TUBB, RFC4, TEX10, NEK2, TMEM158, PUS7, CA4, SLC4A4, SCD, SULT1A1, GEMIN6, PDCD4, TGFBI, RAD54L, CLCA4, ENPP1, CDK4, CXCL6, THEM6, AP3S2, MRPS17, C2CD2, P3H1, CA7, SELENBP1, ABCE1, RBM28

Column: 1471-2105-11-483-S1.XLSX-SAM1-Unnamed_5
Genes (781): YWHAH, SERPINA5, ACAD8, RFC2, NARF, KDM4B, EPM2A, RNASEH2A, PODXL, CKAP2, PCNA, TSPAN8, AQP6, POLR2G, RASSF2, ARG2, TUBAL3, ENTPD5, DOK1, NUSAP1, PTPN6, WDR70, HMGCS2, TYROBP, LSM2, SLC1A4, RFC4, CDK13, GDPD3, NUP62, RHBG, CDH9, ATP12A, EAF2, ANK2, F11, CD300A, RGN, C1orf115, COXFA4L2, PXDN, TLCD3A, RAB31, HLA-F, GPX3, PLOD2, SERPINH1, TGFBI, ELF5, EIF4EBP1, C7, CPNE6, FAM107A, VASH1, YBX3, KCNJ15, GMPR, ACAT1, C5, ADH6, NAP1L1, PYGL, PTGER3, SAP30, PHLDA3, HCK, EGF, GRB14, SNRPF, PTH1R, HLA-DMB, SLC15A2, CHP2, LAMC1, GALNT3, NR0B2, RACK1, RAB17, SLC7A8, CRLF3, RECQL, TFCP2L1, RHBDF2, GRHPR, BPHL, FGFR3, NNMT, ACP3, CD52, HPGD, HAGH, GCM1, NKIRAS2, NBN, GLDC, MGRN1, HPCAL4, PC, AMT, S100A2, NPTX2, VIL1, IFNGR2, PLA2R1, ACSM3, CXCR4, ECHDC2, ADAM10, CLDN8, SLC22A13, POLD2, LSM7, CBFB, MELK, FARSA, MAL, PFKP, AQP3, TBC1D13, GAL3ST4, ALAD, EZH2, ABCA4, XPNPEP2, PDGFRA, PIPOX, PINK1, APOH, TIMP1, BFAR, PUS7, CTDNEP1, IFNGR1, TUBA1A, CYP3A7, TST, PYCARD, MPPED2, SFRP1, SELP, DYRK2, FOLR3, LGALS1, CSDC2, SPAG5, PTPN12, LY86, KIF2A, CASP3, SMG8, PSMC4, DARS1, C5AR1, TMEM45A, PTPRO, SLC25A20, MPC1, DNMT3L, HK2, PTGDS, KLK1, TCEAL2, SACS, RASL11B, YARS2, FUT3, FASTKD4, LHPP, CYBC1, TEK, TM6SF1, TGFBR3, POLE3, HIBCH, VDR, UBE2L6, PEBP1, JRKL, STT3A, ACO1, TBL2, VIM, PDCD4, CLDN16, KDM3A, MRPL11, GGH, CALML3, DUSP4, BBOX1, CD1D, TAP1, REEP4, HADH, AOAH, DCN, PLAAT2, MCM5, PTPRE, CLIC5, DPEP1, CYP4F2, HPD, EVI2A, HLA-DQB1, KNTC1, SLC26A6, SEC61G, GJB1, MYDGF, EVI2B, ABCG1, PABPC4, CADPS2, OLFM4, MAD1L1, AUH, KLKB1, LSM8, SLC17A1, IDI1, GP2, UBE2V2, PLCH2, RNASET2, BDKRB2, ISG20, PCLAF, CDKN1C, RNASE6, SCNN1A, DDC, SLC7A7, TREH, ARL4C, SPAG4, FMO1, AGXT, RPLP2, GBP2, CYP2B6, ACAA1, DRAP1, TXLNA, SEC24A, RALYL, MGAT1, PSMA1, PHYHIP, STARD8, ZNF217, MORC2, NDNF, XPOT, DONSON, BAZ1B, PRRG2, ANGPTL3, LAPTM5, RPS19, CSTB, PRC1, DDX41, GSTA3, TLN2, CASP4, ELF4, ALDH1B1, NOL3, NR4A1, RALGDS, SLC7A9, PPP1R16B, CA4, SLC34A1, RGS10, TNNT2, SCG5, DDX39A, CD200, PSMB9, ALOX5, CRISP2, CDC37, DNASE1L3, RACGAP1, PKLR, COL4A3, TOR1B, FAM89B, PLEKHO1, MRPL23, PTGER1, LRRC19, OVOL2, FBLN5, RAB25, PGLS, MCUB, YEATS2, DUSP9, HSPA12A, NUP85, PVALB, MRGBP, APOL1, RGS1, EFHD1, PKM, OSER1, TMED3, FGF9, GPC5, DDX49, DNMT1, FABP1, PFN1, ANGPT2, CYBB, SH3YL1, EPCAM, MACROD1, VCAN, DCK, MGAM, CALU, CLIC1, MACROH2A1, ETNK2, ARPC1A, ACOX2, POP7, KDELR2, P3H1, PLP2, SSBP1, TMED2, SLC12A1, KL, ECI2, EHD3, NAP1L2, RAPGEF3, CAPN3, ESRRG, RRM2, TBXAS1, THEMIS2, MPZL1, DAO, LST1, LSM5, PCSK1N, SEC24D, GCDH, ASB9, AKR7A3, MYL3, STX4, SCNN1B, ACTN1, PROC, EMX1, LCP2, SLC22A6, CRHBP, ENO2, SMC4, LIG1, DNAJC6, PROZ, NAT8, TCIRG1, FKBP1A, A1CF, TP53, SLC9A3, ABCA8, NR3C2, CRYM, FOLR1, RBM3, LHFPL2, GATA3, GM2A, GCAT, GSTA1, BHMT, BUD31, PEPD, NQO2, DPYS, MTARC2, MDK, CD86, ADISSP, PCK2, PRDX4, DEFB1, SLA, SNRPB, OGDHL, INHBB, MAN2B1, QPRT, AKR1A1, CCND2, PRX, FAU, CRYL1, AP1M2, ACY1, HSPA2, STRA6, TYRP1, PAH, CASP1, NUAK2, APOBEC3G, TNFRSF10B, TUBB6, KCNK10, TMSB10, PCDH9, PCP4, C1QA, MYOF, NUP107, ECHDC3, NR1I3, SNRPA, FBP1, CYP17A1, CDH16, DDOST, KCNK5, SLC16A2, LAIR1, ACSF2, LY96, TNFAIP8, CYP4A11, SERPINA4, NPHS2, CEACAM1, BAZ1A, NUP205, ASS1, ANK3, KIFC3, ALDH8A1, NUDT1, APOC1, HDHD3, FUT6, ALOX5AP, EMP3, FMO4, LPCAT1, HMGXB4, SHMT2, ACSBG2, PDCD5, LAT2, FECH, TLR2, TOPBP1, RCAN1, NME1, SHC1, CNGA1, ATP1B2, GATA2, ADH1C, ATP1A1, DEPTOR, ABCC1, TUBA1B, TRPV1, CYP3A4, CUBN, KNG1, RFXANK, HLA-G, TUBA1C, LMO3, SLC13A2, C1QB, BPI, HRG, BTG1, MYO1F, SGK2, CXCL12, ATP13A2, PSMB8, ADH1B, NPHS1, TRMT112, BTN3A3, EIF3B, GLUL, ARPC2, MILR1, SSR2, RTL8A, DDX25, SLC15A3, RALY, NOX4, VTCN1, FLRT1, SLC4A4, CTH, PLAT, NMI, TRMT1, GNA14, THOC6, C1orf216, ACD, UBE2D1, QDPR, NPY1R, GINS2, PDCD6, STK39, PRKCZ, EPHX2, NECAB2, SELENBP1, SSR4, MT1F, ABCC6, ALDH3A2, FAS, GPD1, MST1, SLC61A1, SEMA3G, TCERG1, C3, PIK3C2G, BAX, CSF1R, AZGP1, RIDA, ALDH1L1, AOX1, ALDH4A1, POT1, GK, FBL, HECW1, COLEC11, ABAT, PKN1, UBE2I, ATP6V0E2, CBX3, CLDN14, CLDN10, DLGAP2, HYAL1, TRRAP, CHGB, CD68, CAV1, CDC34, LIPA, OAS3, MTDH, PLCL1, NUCB2, FKBP11, PWP1, MSRA, S100A11, MTTP, ANKLE2, ZGPAT, PLA2G7, PARP8, NCK1, DENND5A, ANXA9, PCK1, TMX1, H2AZ1, CYP27B1, INPP5J, SLC25A44, PPP1CC, PLG, MT1G, LGALS9, SMYD2, SLC13A1, DOCK2, POGLUT2, TMEM87A, CALB1, MCM7, PCCA, HSD11B2, PNMA2, WIPF1, MLXIPL, PTPRA, BTN3A2, SLC26A4, ALDH6A1, IGFBP3, ITIH4, PSMB10, CLIP2, BHMT2, SH3BGRL3, H2BC12, MED6, CSTA, SLC5A2, EMG1, TACSTD2, TPD52L2, RPS21, AXL, ESYT1, TOP2A, FSCN1, IQGAP2, SUCLG1, CAT, CAMK2G, RNF186, CR2, CELF3, PSMD8, OGFRL1, MYO9B, POLR2D, TNFAIP6, MT1M, TEAD4, APOM, MT4, CDK2AP1, SLC28A2, CNOT8, GABRA2, SUGCT, ZNF337, UBE2D2, RRM1, NIBAN1, IFI16, HMGCL, ALLC, PROCR, MME, PHYH, FMO5, SLC22A11, SLC16A5, RBX1, PPP4C, KCNJ1, ERBB4, ETNPPL, UMOD, NSUN5, RRN3, CYFIP2, TUBB, FN1, FDXR, TSR1, CHIC2, KIF13B, TPMT, IL10RA, ASNS, ALDOB, SOD3, CRYAA, NHEJ1, RIN3, MT1X, RPL3, MAN1C1, MAB21L4, ARPC1B, RGS19, DUSP10, ZHX3, ADCK2, CSNK1D, SNRPD2, GCH1, DCLRE1C, SLC25A10, LAMA4, MPG, TMEM11, SLC12A3, TES, MAPK10, KXD1, LAD1, POLR3C, MUC1, NCF4, BTF3, LGSN, DDN, CTSH, CPOX, DCXR, PALM, ZNF292, SLC75A1, GATD3, DOCK10, KHK, MAN1B1, PRKD2, PLOD3, DUSP26, TREM2, PDIA4, IL10RB, RPS20, SIGIRR, ABCA1, TMED9, SEPTIN9, MZT2A, ATP6V0A4, ECHS1, DIO1, ARL4D, IL33R, ARSF, SLC16A3, SDS, SLC1A3, KCNH6, CPN2, RAP1GAP, CTSV, RHCG, PLK2, AMZ2, IER5, CAV2, DDB2, LMAN2, EVL, NPC1, PRKDC, ADAMTSL2, NELL1, SPHK2, RP2, PPP1R12A, SLC27A2, SEMA3B, AFM, INTS8, MCM3, IMPDH1, BTG2, TM4SF5, ZNF207, CUL1, SPTBN2, OLFML2B, CORO1A, FAM184A, SH3GL2, HAO2

Column: 1471-2105-11-483-S1.XLSX-SAM1-Unnamed_9
Genes (780): GZMK, CDKN2A, DBNDD1, RND3, HLA-F, DKK3, SRPRA, LOXL1, FGF13, TGFBR3, CDKN2C, HCFC1R1, EPAS1, PLVAP, PLCE1, SPAG9, GRPEL1, GYG2, CTSK, PZP, ABAT, PCLAF, GOLGA4, ARHGEF12, ID1, SREBF1, SLCO1B3, CENPF, ABCC1, ARL4C, PEA15, GPNMB, BLVRA, GALK2, PLEKHM1, SPTAN1, TMEM184C, PDE2A, SERPINA3, PECAM1, CCPG1, MSH5, CENPE, POGK, NCOR2, NMRK1, GJA1, SLC68A1, BMAL1, NCSTN, STC1, SLC35B1, COL4A2, COL5A2, STAT1, DSCC1, HMMR, NEK3, GNAO1, ANPEP, IFI44, FICD, TPD52L1, OSBPL3, ERLIN1, SF3A2, MT1F, WBP1L, IGFLR1, SEC63, PLA2G4C, MEF2A, TMEM177, VGLL4, SLCO2A1, SLC27A2, GCH1, RABGAP1, FANCC, KHDC4, MCM2, SCNM1, OAS3, PTPRF, MFAP3L, S100A6, TMEM106C, TRIM22, DSE, CCL20, LPL, SFXN3, BTN2A2, IGF1, MCUR1, KCNK5, ZNF580, SEC61B, SLC35D1, BHLHE40, PRKAB1, RAB33B, SOCS1, TNFRSF1A, SULT1B1, ARHGAP10, CLPX, TRIM31, CDC37L1, GCKR, GSPT2, NDRG1, SAA4, DERA, EVI2A, CPN2, NUCB2, MICB, CHUK, SEL1L, TSPAN7, TPST2, KLHL2, TPP1, C3orf18, ARHGAP25, HIVEP1, POLR3C, ABCA1, GAREM1, GRN, SERPINA10, NPY1R, KPTN, PDIA4, ALDH2, ABCE1, DPYD, FKBP14, LYRM1, GMPPA, MANSC1, CCR7, APOLD1, GTF2IRD1, FTH1, EMC6, MAOA, HPS5, BIRC5, IK, IDH2, CLIC1, CCDC198, SPRY2, SLC3A1, IL6ST, TMED7, TSPAN8, EVI5, VRK1, CTSH, LBH, SLITRK3, MIS12, SARAF, PC, MYRIP, ATG4A, GNE, CAP2, ITK, NUMB, IL33, LRIF1, CTSA, NDC80, LDLR, PON1, JARID2, C8A, ADRA1A, ENPP2, HEXA, PSD4, CCL23, DNASE1L3, ANGPT1, CA2, KBTBD11, ISG15, RSL1D1, THBS3, MCFD2, PDGFA, VPS11, ASB13, ABLIM3, SUCLG2, PLCB4, LMAN1, MOCOS, SLC29A1, FRMD4B, LYVE1, PRG4, EHD3, C1orf50, MARCO, DLGAP4, FRG1, APOL3, HPR, HLA-B, MYD88, HMGN5, ACD, RGS10, IFI6, ADK, CFP, INHBC, AGTR1, SMPD1, F9, F13A1, ORM1, PTS, MEGF9, NAT2, TP53I3, PDLIM3, NCOR1, UBC, STMN1, HJURP, ARHGEF3, PHGDH, DNAJC3, RNPEP, ACSL1, HAO2, ABCA5, IL18R1, TMSB10, PNPLA4, TNFAIP3, MDK, CLSTN1, KCTD14, HLA-DQB1, IFIT1, KDM8, MYOF, TCIM, TTLL4, EIF3J, MCM3, NOAZFP, RBKS, PSMG1, GPR27, NENF, HLA-G, HP, RABAC1, NADK, INPP5D, LPA, HMGN4, UBE2D3, GPN3, NISCH, TDRD7, RTN2, RNASE1, IFFO1, CUTA, TPMT, ELOA, RTP4, ACTR1B, PDSS2, GATD3, GMNN, FXN, IL7R, S100A13, PTH1R, OASL, GPRC5B, MAP7, COQ6, CD200, RASGRP1, FCN2, VIPR1, ATMIN, CDH11, COL15A1, MT2A, INHBE, CDC20, PPOX, C6orf120, DHODH, PLPP3, AVPR1A, UBL3, AGPAT2, DBH, RETREG1, NQO1, MX2, SFN, LGALS3, HSPB8, ITGBL1, DEXI, OSBP, MTRR, APOF, S100A11, RACGAP1, KCNN2, APOBEC3B, MAGEH1, KRT23, KDM3A, EIF5, AGL, GABRE, SRPX, ITGA6, NUBP1, UBE2C, THBS2, HERC6, ROBO1, EIF4EBP1, TARBP1, PCMT1, HNRNPA1, EPO, SMG7, EMC9, RNASEH2A, CCL15, CSAD, CYP20A1, TGIF1, R3HCC1, LGALS3BP, GSTA1, LBP, SLC31A2, SDHAF3, CD302, CALCOCO1, RNF34, STXBP1, SPON2, SSR1, ZDHHC3, VEGFC, SETDB1, RCAN1, ACSM3, OXSM, MAK16, PRKAR2B, CALCA, YIPF4, GSTZ1, KIF14, ARFGAP3, IL13RA2, ST3GAL6, CXCR4, HAMP, PBXIP1, ACTA2, AP3M2, SLC43A3, MASP2, TNFSF4, BCKDHB, GLRX, CYP2C19, EFHD1, OSGIN1, RGCC, SPP1, KDELR2, ATOX1, TRMT11, PTTG1, TOP2A, ERO1B, MYOM2, VIM, PIGV, MTMR9, PARP12, SLC1A1, MT4, MT1G, MICAL1, PTPRD, GM2A, HLA-DRA, PTPN3, FCN3, TRAF5, TESC, HLA-DPB1, ABHD6, ADRA1B, PLSCR4, SERP1, S100A9, FAM50B, SERPINE2, DCLRE1C, ST7, CPN1, AMD1, PGRMC2, HLA-DMA, GFRA1, CLCN3, RNASE4, HSPA13, CCL14, MACO1, FUBP3, RAD51AP1, SLC22A3, COL1A2, CHMP1A, PBK, VAT1, MPC1, SCPEP1, GCHFR, ALDH6A1, CHMP2B, S100A12, NAMPT, PKM, GPC3, KIF23, MATCAP2, KIF20A, ADA2, ENPP1, IMPA2, RDH16, LIG1, SLC2A10, BTN2A1, SLCO3A1, PCBP4, RNASET2, SLC17A2, EXPH5, IBTK, PIK3R3, RIPK2, EI24, ETFDH, RWDD2B, MCAM, IFI27, SSUH2, MEA1, LAMP3, CLEC1B, PDLIM5, NELFE, PEX3, COL5A1, OLFML2B, ANKZF1, SPARCL1, SUPT3H, BCHE, SEC23B, GRAMD1C, SEC23A, CD48, GAB2, FABP4, PIGC, POLD2, HLA-DMB, DDX27, MRPL39, DESI1, LRRC1, LSM6, HMOX1, HLA-DPA1, PIP5K1C, HPGD, PDGFRB, ACADL, CD2, LY86, ANXA10, RAB27A, TP53BP2, HEPH, TGFBI, HPX, MID1, SEC24D, HDGF, MLYCD, CYP1A2, ETV7, SDF2L1, RNASE6, ACADS, HLA-DRB1, NPC2, MPDU1, ZWINT, DNAJB2, HS1BP3, ACYP1, KIF4A, ZNF250, IL13RA1, SLCO4C1, MMRN1, SELE, CXCL10, ZC2HC1C, SLC12A7, C1orf216, EFEMP1, PCCA, CASC3, PLXND1, KDM5B, TGDS, AOX1, EIF3D, UBD, BMP8B, DIRAS3, FGA, CXCL9, PRC1, VKORC1, MCUB, CRAT, AZGP1, PODXL, FAHD2A, BARD1, PRR15L, STEAP1, SLC1A3, PUS3, F8, CYP26A1, STARD5, PLA2G7, MCM5, PRRG4, DERL2, RSRP1, MKI67, JAG1, ALDH8A1, DLG5, CTNNA3, AQP3, MAPRE1, C8B, SLC38A6, DLGAP5, SMPDL3A, RASSF1, PROX1, ZC2HC1A, MTHFS, SPINT2, CYBC1, MN1, DTX4, GLS, ARHGAP17, ACAT1, GHR, CEP68, BBOX1, TJP2, THY1, PAPSS1, PLAC8, OSR2, SC5D, ZNF337, THPO, DUT, MBIP, MICALL2, FOLR2, LAMC1, ANKRD55, IFI44L, FRZB, NR3C2, LMCD1, OSMR, ITM2A, PCDHGA10, ADAMDEC1, S100A10, GYS2, UFL1, G0S2, ETS2, API5, GMPPB, PXDC1, CTBS, HLA-A, CCNH, DALRD3, S100A8, CRP, ANXA2, UTP14C, CCDC102B, NUMA1, CDH13, CRHBP, HGFAC, KNTC1, AQP1, RRM2, PLAAT3, FAM149A, ELOVL6, GOLM1, IGFALS, PDIA5, CRELD2, LRRC19, HMGB2, COL4A1, GFPT1, CAPG, IVD, PLPBP, PIK3C2G, TNFRSF21, ENPEP, EIF2AK3, PRKD2, MT1M, AURKA, HIGD1B, RABGAP1L, LHX2, MAGED2, SIGIRR, COG2, MRC2, FAP, MX1, CDK2AP2, MTHFD2L, TFPI2, BLNK, RPH3AL, PLAT, STRN3, ALDH4A1, RXRA, RER1, CLK2, C1R, YWHAZ, CCNB2, RHBDF2, ORC6, DCTN2, WIPI1, PLCL1, CD52, BUB1B, MACROH2A2, SEMA3G, APOA4, AKR1B10, PRG2, NDUFA5, EDEM1, DAXX, GPD1, FPR1, VAMP1, IFITM2, MAP2K1, SERPINF2, RFX5, STK39, SLC22A1, NRTN, TBCCD1, TXNRD1, NANS, GINS1, SOX4, LCAT, MAN1C1, TAP1, HGF, RAB20, PPL, NUSAP1, SLAMF8, TSPYL5, PGM3, MMP2, IL1RAP, SOX9, DNAJC6, MBNL2, PKP2, COLEC10, HYOU1, RNF44, SRD5A2, TPST1, SCRN1, MSRA, ADAR, C6, PGM1, FNDC4, CKAP2, PSMB9, MMACHC, HEXB, LGALS4, CIDEB, ZCCHC24, ORM2, NNMT, CPOX, MT1X, PLEK2, SHMT2, CLEC4M, CADPS2, MAN1A1, ACO1, NCAPG, HLA-C, SLC1A5, CCNA2, TMEM45A, ARCN1, GIPC2, PRDX4, SLFN12, CXCR6, PAPSS2, USO1, CXCL2, BRD9, RAB14, SEC61A2, KCNN3
